Paper: PMC11629483
Source: Rummagene, which extracts columns of genes from supplementary tables. Genes are given as human symbols even where the study used another organism, and not in the table's order.

Column: v1.xml-Table_1-MSG
Genes (13): KISS1, CD44, CD82, MTSS1, BRMS1L, MAP2K4, BRMS1, NME1, PEBP1, DLEC1, KISS1R, ARHGDIB, MAP2K7

Column: v1.xml-Table_2-MSG
Genes (8): ARHGDIB, NDRG1, NME1, PEBP1, BRMS1, MAP2K4, KISS1, DLEC1
